Paper: PMC4734686
Gene lists read by software from the paper's tables and supplementary files (Rummagene). Names were converted to human gene symbols, whatever the organism studied; row order is not kept.

Column: pone.0148230.s007.xlsx-S1_Table-Unnamed_1
Caption: family using Affymetrix and Illumina microarray platforms in brain and liver. Representative probe sets (**S1 Table**)  Probe set summary.(XLSX)  Click here for additional data file
Genes (19): GSTP1, GSTM4, MGST1, HPGDS, MGST3, GSTA5, GSTM5, MGST2, GSTO1, GSTO2, GSTM3, GSTM1, GSTA3, GSTT1, GSTT2, GSTZ1, GSTM2, GSTK1, GSTCD

Column: pone.0148230.s016.xlsx-S10_Table-Unnamed_2
Caption: the mitochondrion (136 genes, adjP = 2.75e-08) as well as several other metabolic terms (**S10 Table**)  Gene enrichment for mitochondrion cellular component for the top 1000 gene correlates of GSTO1 using cortical expression data from human AD cases and controls.(XLSX)  Click here for additional data file
Genes (134): ATP6V1A, DNAJC30, GLOD4, NIF3L1, MRPS21, FDPS, PPP2CA, NDUFB1, LDHD, YWHAZ, LRRC59, PSMC2, DHTKD1, FEZ1, NME3, ARAF, MRPL36, TIMM8A, NARS1, PANK2, TRNT1, REEP1, MTCH1, SYNJ2BP, MRPL12, BAK1, RAI14, RGS2, SLC25A12, GRPEL1, PNKD, CHCHD6, MRPS22, FUNDC1, NDUFB8, GCAT, PPL, SDHAF3, QTRT2, AURKAIP1, LDHB, PSMA6, PTS, MGME1, STXBP1, MRPS28, ADO, DBT, CHDH, NDUFA5, GADD45GIP1, TOMM40L, ACOT7, ATP5IF1, FYN, LRRK1, GHITM, MRPL47, NDUFA8, ATAD1, FASTK, MRPL18, MUTYH, NT5DC3, DYNLL1, STRAP, TRIM39, MLXIP, GPRC5C, BCAT2, DGLUCY, MCAT, TOMM70, SSBP1, ECHDC2, PMPCB, COX5A, PFDN4, MRPL32, FAHD1, CIDEA, STAR, CBR4, WWOX, MTX2, CRYM, GLS, NDUFAF5, NDUFAF2, SIRT5, ACSS1, TUSC3, MAT2B, MRPL45, SLC9A6, UQCRH, SEPTIN4, COXFA4, NFS1, CASQ1, CLTC, OCIAD2, C1QBP, BCL2L2, SDHB, ZDHHC8, HCCS, ATP5MC1, NFKB1, PKM, ATP5PF, GATB, NME6, SLC27A1, GLRX2, IMPA1, ATP5MJ, MRPS10, NDUFS5, ATP5MG, SLC25A44, MAPK1, PDPR, PTRH2, FRMD6, NIT1, DNM1L, SLC25A46, RTN4IP1, MALSU1, SLC25A14, DDIT4, PID1, TMEM186

Column: pone.0148230.s016.xlsx-S10_Table-Unnamed_5
Genes (134): PTS, IMPA1, BCAT2, LRRK1, REEP1, YWHAZ, MCAT, CHDH, MAT2B, MALSU1, MUTYH, SLC27A1, NDUFA5, CBR4, MAIP1, UQCRH, MRPS28, NIT1, CRYM, GLOD4, TRIM39, GATB, PTRH2, COXFA4, DDIT4, MTX2, TOMM70, MRPL18, DNM1L, PNKD, ACSS1, DHTKD1, GADD45GIP1, BAK1, COX5A, ATP5PF, PMPCB, MRPS10, PSMC2, MRPL47, ATP6V1A, NIF3L1, NME3, CASQ1, HCCS, CLTC, MAPK1, PFDN4, LDHB, SLC9A6, BCL2L2, GPRC5C, C1QBP, ATP5MJ, ARAF, TMEM186, QTRT2, MRPL12, PPL, ACOT7, FASTK, NDUFB8, OCIAD2, TUSC3, FYN, ADO, NFS1, MRPL32, MLXIP, GCAT, ZDHHC8, SDHB, NDUFAF5, ECHDC2, NFKB1, PANK2, PSMA6, MGME1, GRPEL1, ATAD1, GLRX2, NT5DC3, SLC25A44, SYNJ2BP, DNAJC30, NME6, NDUFAF2, SLC25A14, CIDEA, FUNDC1, RAI14, GHITM, SLC25A12, CHCHD6, FDPS, SARS1, STXBP1, DGLUCY, GLS, SLC25A46, SSBP1, RTN4IP1, NARS1, WWOX, STAR, FAHD1, SDHAF3, MRPS22, TRNT1, SIRT5, TOMM40L, TIMM8A, PID1, MTCH1, ATP5MC1, DBT, PPP2CA, RGS2, SEPTIN4, PKM, NDUFA8, NDUFS5, MRPL36, NDUFB1, FEZ1, PDPR, DYNLL1, FRMD6, ATP5IF1, LRRC59, LDHD, ATP5MG, STRAP, AURKAIP1

Column: pone.0148230.s019.xlsx-S13_Table-Unnamed_2
Caption: enriched for respiratory electron transport chain, ATP biosynthetic process, mitochondrion, and mitochondrial inner membrane (**S13 Table**)  Gene enrichment for top 500 correlates of Mgst3 in human.(XLSX)  Click here for additional data file
Genes (383): PTPRT, GLRB, KLHL12, MAPK10, FABP3, AK5, DPY30, POMT2, BRAT1, RPS6KA1, BEX1, HPRT1, POU2F2, NDUFB5, CCDC88B, TAX1BP1, VARS2, MAGEE1, RGS6, MLIP, ZNF577, CHN1, PLXNB2, SYNGR3, MKS1, EDC3, AKIRIN2, STAU2, AGBL5, NELL2, BEX3, PFN2, GNAS, FAR2, POLR2K, SNCA, RPL26L1, CADPS, ALDOA, MUTYH, DCLK1, ATP6V1A, PIGY, PEX19, ATP2A2, APOBEC3A, MAP2K4, COPRS, ATP5MJ, WASF1, KMT5B, CTDSP2, ARL1, MYT1, GABRA5, LIMA1, EXOSC2, MOCS2, NDUFA8, NRSN1, NSG2, TGM1, STXBP1, EBNA1BP2, NDN, MORF4L2, MOAP1, POP4, PIDD1, OPA1, PTPRN2, FGF12, ATP6V1C1, LNX1, BCCIP, ATP2C1, IKZF4, AP3S1, CBR4, SRD5A1, VDAC1, ZNF791, ACLY, CDC42, RAB22A, DYNLL1, NCALD, GRSF1, TMEM130, STAR, PTBP1, TMSB10, ARF3, GGT1, KCNJ4, STMN1, GOT1, ARL8B, RBP4, WDR6, PDHB, HINT1, ATP6AP2, ATP5PB, DTX2, RBM38, MTX2, ZNF524, IMP3, LDB2, LRCH4, RPP40, TCAP, CORT, NGEF, RC3H1, COPG1, SEMA6C, UBL5, KPNA2, RSU1, PRKAR2B, PCMT1, QTRT2, CYRIA, GUCY1B1, CHCHD6, CHRM1, ERLEC1, EIF1, MKNK2, DDX25, FANCE, CD200, MXD4, SATB2, MEF2C, UGP2, GAP43, BTBD10, SLC30A3, NSF, RGS4, CMC2, UBLCP1, DGCR8, CXXC1, THOC7, LINGO1, ZNF175, WASL, ARF1, CBLC, TSPYL5, MZT2B, STK38, DDX1, KALRN, ATP5IF1, MCF2, ATP6V1H, VPS35, PCSK2, COX6C, CNOT2, NCAM2, MAP3K3, ZNHIT3, OLFM1, PEX11B, FRMPD2, LDOC1, UQCRQ, SCG2, RUFY3, TXN, CCS, MPC2, KLB, TNXB, PAM, NEFM, HAGH, CERS5, PGM2L1, NUDT4, SYNJ2BP, PNMA1, SYP, ADCYAP1, SLC17A7, COPS8, FBXO38, UBE2N, ATP1B1, PCBP4, TTC1, NUDT14, CXADR, KAT6A, FKBP1B, CROCC, TUSC2, TRIM73, ACP1, PPP1R11, UQCR11, ATP5F1C, MALSU1, ZNF324, COG1, AKAP6, RAN, PRDM2, ISCU, CHP1, LMO4, CEP164, CGN, DGKB, NME1, ANKZF1, PAK1, ELMOD1, GRIN2C, ATP5PD, SHOC2, NELFA, P3H3, YWHAH, ACVR2B, EXOC6, PIP4K2C, PHKA2, MOB4, HSPH1, CACNG3, CCK, SOD1, ATP6V1D, SLFN13, CALM3, RECQL4, CCNA1, SLC27A1, NXPH1, TOMM20, C19orf25, PNMA2, UCHL1, MGST3, EHD3, BAZ2B, HSPB3, MIF, LANCL2, SMARCD2, BMP1, MRPL15, ABHD14B, ROR1, CCND2, NPY, CHST1, ZBTB20, ATP6V1B2, CHST12, ZNF526, EMC4, CEP41, ARHGAP32, PLK2, NELL1, SCG5, PPP4R4, CYP51A1, REEP5, SORBS3, RAB1A, NUDT11, PROM2, PRMT3, MDH1, ACOT7, MLLT11, MAP2K1, PAK3, IQCN, MRPS30, BASP1, MAGED1, ARHGEF9, UBE2T, ATP5MC3, FBXL2, ENC1, POU2F1, DCLRE1C, PHYHIPL, SMYD2, MEAF6, ATXN10, ZNF417, RDH5, OAT, NRBF2, AGK, PSMA5, ATP1A3, NT5DC3, PFDN1, SUFU, MCTS1, SNX10, RNASEH2B, CACUL1, PSMG1, GATB, ZNF827, AP5Z1, AGER, ZNF546, COX5A, COQ10B, PIAS2, AP2S1, MAPK1, ARPC1A, LIME1, MTCH1, EEF1A1, REEP1, ATM, PPP2R2C, CUL3, PAX6, FOXG1, STK24, TBC1D20, PTDSS2, HYAL1, LAT, RTN3, JAKMIP1, CACFD1, RAB5A, TUBB4A, PFKFB4, NDUFB1, SLC9A6, NCEH1, SC5D, ACSF2, COMMD5, SMAD5, FANCC, IKBKB, DCAF6, PACSIN1, RTN4IP1, NRCAM, SRGAP1, ENY2, GHITM, CMAS, XPNPEP3, RFX1, POLD1, PTRH2, PPP2R2B, NINL, CNTNAP2, SLBP, SLIRP, MRPS23, CHMP4B, LIPT1, ARAF, COX7B, CRYZL1, PPP1R2, PPP1R14C, HEXD

Column: pone.0148230.s019.xlsx-S13_Table-Unnamed_5
Genes (381): PTPRT, AKIRIN2, SNX10, MPC2, HEXD, BCCIP, GRIN2C, ZNF524, MRPL15, STMN1, ATP6V1H, SMARCD2, NINL, GATB, MGST3, PTPRN2, ATP5IF1, BRAT1, LDOC1, NCAM2, SRGAP1, FRMPD2, RTN4IP1, DPY30, MKS1, AP3S1, UGP2, PNMA2, PHKA2, CUL3, ARAF, WASF1, C19orf25, GHITM, DDX25, PPP4R4, MAPK1, NCEH1, CCND2, TGM1, OPA1, PPP1R2, LNX1, PPP1R14C, NUDT14, NPY, SHOC2, XPNPEP3, CD200, CERS5, CADPS, FABP3, SATB2, CXADR, MORF4L2, ATP5MJ, FGF12, MUTYH, ENY2, SORBS3, PLK2, NRSN1, ARL8B, PHYHIPL, CEP41, AKAP6, MAP2K4, SNCA, SEMA6C, PDHB, QTRT2, KALRN, VPS35, GOT1, RAN, VDAC1, NRBF2, EDC3, PCMT1, PTRH2, SLC17A7, EEF1A1, CHST1, PIDD1, ACOT7, RSU1, FBXO38, TTC1, CTDSP2, POU2F1, RPS6KA1, MAPK10, KMT5B, MZT2B, DCLK1, TBC1D20, CHRM1, BTBD10, MAGEE1, REEP1, MTX2, TOMM20, CCS, PAX6, CACFD1, GABRA5, COQ10B, COX5A, ADCYAP1, AGBL5, CHMP4B, RNASEH2B, NDN, ACLY, COPS8, TCAP, OLFM1, PSMG1, ARL1, MDH1, MAP2K1, PRMT3, RGS4, LANCL2, DGCR8, FKBP1B, COMMD5, TRIM73, LAT, CEP164, PPP2R2C, ATP5F1C, DCAF6, RUFY3, SLC9A6, PAK3, SYNJ2BP, PFDN1, POLR2K, FANCE, WASL, YWHAH, EMC4, HSPH1, EXOC6, UBL5, ZNF577, PNMA1, NDUFB1, RAB5A, ZNF417, IKZF4, ATXN10, CRYZL1, UBE2N, CNOT2, CHP1, STXBP1, SYNGR3, UCHL1, NUDT4, SYP, PYURF, FAR2, CBLC, ATP6V1D, ZNF546, ARHGAP32, HINT1, OAT, PAK1, GAP43, SLIRP, KPNA2, POLD1, CORT, HPRT1, PACSIN1, NRCAM, RBP4, NDUFA8, UBLCP1, ANKZF1, CGN, BEX1, FOXG1, MCF2, PIP4K2C, ROR1, TAX1BP1, PTBP1, PRKAR2B, PROM2, DGKB, GUCY1B1, TSPYL5, ATP6V1C1, MKNK2, HAGH, CBR4, RTN3, CHN1, SMYD2, APOBEC3A, TAFAZZIN, DYNLL1, PAM, ISCU, LINGO1, MTCH1, SLBP, ATP5MC3, RPP40, BASP1, LIMA1, CROCC, CCK, PCBP4, MLIP, TMEM130, JAKMIP1, NGEF, CMC2, MYT1, MEAF6, MEF2C, MAGED1, SCG5, NELL1, ABHD14B, NXPH1, ATP2C1, ARPC1A, PGM2L1, ATP5PD, ARF1, MLLT11, EBNA1BP2, LDB2, SOD1, ERLEC1, AK5, POP4, ZNF791, ATP6V1B2, ACVR2B, ELMOD1, CACUL1, ATP6AP2, LMO4, ATP2A2, TUBB4A, ARF3, SLC27A1, CACNG3, TNXB, EHD3, ACP1, NSG2, RAB22A, PCSK2, EXOSC2, LRCH4, NCALD, SC5D, STK24, POMT2, ATM, PSMA5, STAU2, SUFU, ZBTB20, PRDM2, REEP5, AP2S1, TUSC2, NEFM, BAZ2B, UQCRQ, THOC7, FANCC, POU2F2, CYP51A1, ACSF2, GLRB, RPL26L1, P3H3, IQCN, NME1, ENC1, LIPT1, SLC30A3, MCTS1, ATP5PB, COPRS, CHST12, CCNA1, RC3H1, MRPS23, GRSF1, ARHGEF9, SMAD5, STAR, SRD5A1, ZNF526, UBE2T, PFN2, CNTNAP2, WDR6, CMAS, CHCHD6, UQCR11, AP5Z1, HSPB3, NSF, FBXL2, MXD4, ALDOA, KAT6A, NDUFB5, ATP1B1, RDH5, MALSU1, SLFN13, PEX19, MAP3K3, NELL2, ZNF324, RAB1A, RFX1, CXXC1, MIF, DDX1, NUDT11, PTDSS2, MRPS30, KCNJ4, PIAS2, COG1, AGK, IKBKB, CYRIA, NT5DC3, MOCS2, MOAP1, COPG1, PEX11B, COX6C, ZNF175, CCDC88B, PFKFB4, EIF1, HYAL1, CALM3, NELFA, CDC42, KLHL12, STK38, DCLRE1C, ATP6V1A, PPP1R11, SCG2, LIME1, GGT1, RBM38, PPP2R2B, ATP1A3, PLXNB2, RGS6, VARS2, MOB4, DTX2, GNAS, KLB, TMSB10, ZNF827, BEX3, BMP1, COX7B, TXN, AGER
